Paper: PMC10281941
Source: Rummagene, which extracts columns of genes from supplementary tables. Genes are given as human symbols even where the study used another organism, and not in the table's order.

Column: 41467_2023_39448_MOESM4_ESM.xlsx-Fig_7a-b-Unnamed_0; 41467_2023_39448_MOESM4_ESM.xlsx-Fig_7a-b-Unnamed_6
Genes (12): C4A, C9, C7, TBL1XR1, PLAC8, C2, SUPT20H, C5, C12orf57, BBS9, C6, C3

Column: 41467_2023_39448_MOESM4_ESM.xlsx-Supplementary_Fig_16-Unnamed_6
Genes (9): SUPT20H, C12orf57, C6, C3, C9, C7, C4A, C2, C5

Column: 41467_2023_Article_39448.pdf-2-Gene
Genes (7): RESF1, CUX2, RGS6, UBAP2, PRKAR2A, LAMA1, GMCL1
